Source: Rummagene, which extracts columns of genes from supplementary tables. Genes are given as human symbols even where the study used another organism, and not in the table's order.

Genes (19): AHCTF1, MTPN, ZNF275, DCTPP1, ZNF134, ID3, LAGE3, APRT, DUSP1, BIRC2, C5AR1, H2BC21, RGS2, ANTXR2, NAXE, PPIE, MARCKS, ICAM2, DFFB
Column: BRB3-9-e01319-s003.xlsx-Sheet1-symbol; BRB3-9-e01319-s003.xlsx-reduced-symbol
Caption: Click here for additional data file

Genes (1506): CDK2AP2, HBQ1, CYB561A3, REXO4, ADCK2, GPCPD1, PDZD8, NOSIP, SESN3, MYO5A, ZNF394, PPAT, MAFB, PRDX4, FUT6, SLPI, PPP4R1, ALKBH2, PABPC4, MCM3, BCOR, LPIN2, DNMT1, RPL12, THOC1, GYPC, NDUFA12, BTNL9, SELENOK, KTI12, HDHD3, DUT, FLNB, TACO1, UBA52, BLK, ATF6, CAVIN2, IGF2BP2, CYP2R1, VIM, RBP7, UTP14C, NIPAL3, PCNT, COQ9, TMEM208, PARP8, TCL1A, C9orf78, ABLIM3, NDUFS7, WDFY3, GADD45B, KREMEN1, PTPRCAP, PSCA, CCDC14, SAMD8, CD55, LRRN3, HOXC11, CBR4, ALPP, OLAH, MRPL38, PHPT1, RFWD3, FASLG, NUP205, KLF15, SARS2, CUTA, SHMT2, ZBTB20, NLRP3, ZFP36, ANO6, BBOF1, CD79A, ZNF526, NUP210, HECW2, SERPINH1, POLR2I, CA1, RNF216, RTCB, POLR2H, RAB1A, OLFM4, CTPS2, FAAP20, H4C8, MGAM, SLC38A2, UNG, NR2C2AP, MTPN, CCNQ, SBF1, RPS15, MRPL24, ZNF256, ST6GALNAC6, ZNF224, PIEZO1, ZDHHC16, MMP9, MRPL55, GPD1L, MRPL37, SAYSD1, TSEN2, AIMP2, LRG1, MTURN, ID3, DPP7, RNMT, TRPV2, MLH1, DET1, AGO2, CPEB4, TNFRSF10C, CKLF, DPEP3, HIRIP3, TGM3, PIN1, MIB2, SF3A3, NIPBL, LTV1, NOP56, PSG9, CHRNA5, ALG9, GPN1, SNRNP25, KCTD9, GPM6B, H2BC12, PUM3, CCDC50, PPP1R13B, PNOC, ZNF296, BTLA, MAX, UBE2H, MRS2, STT3A, TSPAN31, CCDC66, TRRAP, AIRIM, CRYGS, LAPTM5, SNRNP40, TREML2, C19orf12, IL11RA, GEMIN4, ITGB5, TYSND1, THNSL1, CEP68, SLC31A2, MYBPC3, CHCHD4, USP15, MAOA, RBMS1, PSMC4, DCTPP1, ESYT1, CPQ, PTPN11, STIP1, MRPL46, INTS6, DOCK11, IL37, GGA2, LTO1, INPP5A, CDRT4, AIP, METTL9, DPYD, GNG7, WAS, DNAJA3, SIDT1, INTS10, ACP3, G0S2, VNN1, PRKRIP1, SUSD3, NDUFA7, ANXA1, TBCK, MARCKS, IMPDH2, DIP2A, XPO5, ACTN2, TRAPPC6A, RCE1, ZNF160, TNFRSF12A, GIMAP6, ZNF621, CACYBP, ZNF248, LCMT2, PUS7, MXD4, KPNA4, SNN, ETS2, BUD23, PTPN12, PELI2, EPHX2, SNX3, NUDT16L1, SNRPC, PIGC, GABARAPL1, STK25, KANSL1, MRPL21, MTA1, G6PC1, DBT, ATP6AP2, NMT2, SPAG7, ZNF792, USP37, ASTE1, TMEM18, ATG2A, XK, TOP6BL, TFPT, DDX3X, GTF3C5, NKG7, REM2, CSTF3, TXLNA, THYN1, RCC2, SLC6A13, SMDT1, TBCB, SLFN5, SDR39U1, DEFA4, MRPL17, TNFAIP3, ZNF512, TARBP1, ZNF239, TMEM150A, NKTR, MBNL3, GZMM, CDKN2AIP, RPS6KA3, CYBRD1, CCR7, IFT27, ANKRD39, ARIH1, THAP11, SNU13, CLEC1A, ATP5PD, PLGRKT, IL32, TMX2, MRPS16, JUN, CKAP4, ZNF232, RPUSD2, DNAJC3, USP5, MRPL14, PLPP5, MRPL39, SNRPA, CSRNP1, ITPRIP, MDC1, MS4A6A, ALG3, RNASEH1, UQCC4, MRPS26, ALG8, PNPLA2, PAN2, FOXO3, CCT3, PLXDC2, BMP6, ARL4A, TSPAN9, PARP15, SIT1, LPAR5, EDC3, ELF1, CREBBP, SELENOM, BIRC2, TRIB1, MAP3K4, FKBP5, ATR, UTP25, AKAP19, MAN1B1, MTMR6, TOM1, PRMT1, KATNBL1, CD27, ZNF439, PINK1, NAMPT, IMP3, NME8, SMIM3, FKBP2, TMEM41A, ZNF581, PEX16, HSD17B10, PROS1, SSR4, PPOX, NIBAN3, KLF5, ZSCAN32, CD247, GSPT2, ABHD10, CACNA1E, RUVBL2, ZNF17, SULT1A2, BORA, DDX18, H4C5, DHPS, CYTIP, ZNF540, SEC22B, ACOT4, EIF1B, CEACAM1, RIOK3, CHD1L, PSMB7, CSPP1, ZNF3, MRPS18B, NMT1, GPR84, RHOC, GAST, DRC2, MT1X, COX5B, SNX13, NDUFV1, MIF, MDH1, PPWD1, AK1, HLA-DQB1, OXLD1, SESTD1, OARD1, PDRG1, SHROOM4, SERGEF, TRMT13, PIGP, D2HGDH, PHIP, LIG1, ATP5F1D, PSMA5, AP1G2, ZNF235, POLR2L, MRPS31, ZNF329, SRPRB, LIME1, LCN2, FICD, TACSTD2, ILF2, UQCC2, YPEL5, TUBB, SF3A1, MYL12A, NAA10, ELOVL5, TGIF2, IDH3G, FECH, GMPPA, COPS6, TSC22D1, TPST1, RIF1, COA3, XYLT2, LEAP2, NDUFA13, REPS2, HOXB2, OSBPL3, NDUFA8, METAP1, CFAP58, SNRPD3, SLK, PDCD5, AQP10, CTNNAL1, NFKBIZ, SNRK, TRIM15, PVRIG, JAZF1, ARHGEF12, ERCC3, NETO2, SLU7, MRPL35, ASXL1, TIMM21, SLFN13, ILF3, CD3E, ZNF33A, CDPF1, NPRL2, ITPK1, SDF2L1, RPA2, FAM171A1, KIFAP3, HERC2, MRPL51, GCHFR, POP7, CZIB, PPP3R1, ZMIZ1, ARHGAP21, PLBD1, TSC22D3, ITPR2, BSDC1, MCL1, RPS9, RILPL1, EIF3A, RGS10, ZNF589, SEPHS1, FAM120A, HDAC1, ITM2C, DDX56, EIF2AK1, SSR2, ZNF671, TMEM91, IMP4, E2F5, FBXO31, HACL1, POGK, OSER1, HOXB6, POGLUT1, FAM222B, TMEM138, MEI1, H2AC18, SLC23A2, MINDY1, RALGPS1, HYKK, TNFRSF10B, HCST, ATP2C1, MYDGF, NEMP1, HSD17B12, EMP3, ITFG2, ARL2, MRPS2, SLC22A16, IPO9, TCEA2, SCYL2, UBIAD1, PAM16, TRIM37, USPL1, SENP2, SYN2, TBC1D31, NHP2, ZNF419, SUV39H1, IL10RA, DTWD2, SLC39A5, LGALSL, SLC2A3, POLR1C, DNASE1L3, GSE1, GNGT2, PLEKHF1, CAMK1G, CNPY2, LSM4, PTGS1, OSGEP, COQ3, MRM3, ALKBH7, BEST1, OGG1, MED20, MT1F, PLCL2, CD79B, BCDIN3D, M6PR, PAQR3, STOML2, ZNF280C, PTRH1, IL1RAP, RANGAP1, CRIP2, CLEC4E, RRS1, TMEM121B, MRPS11, ACSS1, FCMR, ZNF285, NMUR1, PGLYRP1, MICAL2, ARIH2, FASTKD4, GZMK, MED19, BRSK1, DDIT3, SOX8, ARAP2, LITAF, FUNDC1, POP5, NIP7, AXIN2, PTGES2, RDH13, EXOSC7, PHKG2, JUND, COX16, TGFA, DRG2, DAXX, NDUFA9, PFKFB3, ZFAND3, CCT2, ANKRD33, WDR59, DEGS1, BET1, TMEM39B, CCDC12, ROPN1L, ERAP2, TIMM44, COA4, MZB1, EFHC2, POLR1D, AKAP11, PRKAB2, OSGEPL1, SCAMP3, LEPR, TMED2, DHX33, TMEM158, TCP11L2, FANCE, ATF7IP2, TBP, STXBP5, CLPTM1L, BCAT2, LMNB1, MTHFR, PJA1, CHCHD5, HIGD2A, DNAJC17, BBS2, TCN1, ACTR5, BTNL2, FBXO4, MIDN, NT5C, TGDS, SLF1, RBM14, GIMAP5, MRPL40, MXI1, CRACDL, CIAO2B, SNRPN, ABRAXAS2, ZNF337, GART, MAP7, URM1, AQP9, AHSA1, TRIM32, TOP3B, FN3KRP, TMEM42, LBH, DENND2D, SYS1, WDR46, TMEM63A, SOD2, HACD3, UBQLN1, BCL2A1, RGS18, NDUFB8, CYP26A1, TCEAL8, ZNF264, CEBPD, MANF, PAFAH2, IQGAP2, EP300, TMEM179B, TTC4, TMEM134, THBS1, EEF2K, COQ6, AKR1B1, PLPPR2, NDUFB11, MCOLN2, NRDC, KCTD20, MAGED1, HAUS7, PHF3, CSTA, RAP1A, KCNJ2, DDX1, GLS, ATP6V0E2, BICD2, ZNF275, ERH, CORO1B, ARHGEF19, MCM7, ADNP, RRP8, C2orf42, IL21R, PGM2, MIA2, RITA1, ABCA1, RIOK2, TMEM258, UBE2D3, VPS72, AP4B1, SLC16A10, RFX2, DMAC1, PWP1, PDPR, ZNHIT6, SPTLC2, TAGLN2, CLIP1, SLAMF6, TOMM22, ZNF689, ILKAP, TRAPPC2L, MATK, ZNF74, FSCN1, NCBP2, CCND2, DKC1, DDX28, SNX17, STAG1, L3MBTL2, CHLSN, MBOAT7, ALKBH8, HBE1, UFC1, UBQLN4, C6orf136, EBP, FHL2, TRIB2, PTGDR, HEATR1, SCAND1, LRPPRC, MTIF2, CENATAC, ZC3HC1, MAN1C1, SRM, EIF3G, ANTKMT, NUDCD3, NUP93, MAN2A2, SAMD3, RABAC1, CEBPB, RNF11, GPX7, GOT1, KLHDC4, IDNK, ANAPC5, C1orf35, B3GNT5, MTRFR, RNF5, NDUFB2, MRI1, EXOSC1, FBL, ACTN1, SAMM50, RNPS1, TCTN1, MSRA, MRPS10, TMSB10, DCXR, SVIL, MXD1, GTF2H5, ZCCHC8, LDHA, FAAP100, POLR3K, ACSL1, FBXL13, NEDD8, PDE4B, ROMO1, NUP85, KANSL2, CBFA2T2, NNMT, PSMB2, SDHAF1, GATD3, USB1, CXCL8, ANTXR2, GNL3, CFAP20, SLC37A4, WDR33, CYP4F3, KLF4, WDCP, PRDX1, MYO3B, ELANE, JMJD8, MTERF3, SNX10, ITPA, SH3BGRL2, TMEM97, RPAP2, PAICS, BRWD3, NDUFA11, ELL, MOCS2, ZNF10, VPS25, NDUFS3, ZCCHC3, POLR1E, NIFK, RILP, ATP5PF, MRPL58, MEA1, TSPAN3, PRKX, CCDC107, KRTCAP2, DPM3, TNFSF8, ELP2, ZNF22, SPATA20, SLC36A4, EBNA1BP2, TADA1, ECI1, POLR3A, POLR2F, OSGIN2, TMEM160, ADAM9, ADSL, RANBP1, MRPL49, BEX1, OPN3, EOLA2, MRPL20, PSMD10, KLHL20, SIRT4, RAD23B, CLCN3, DCTD, SLMAP, ZFP90, LARS1, CMIP, EIF3D, ZNF234, HLA-DOB, INTS9, HAX1, SPAG9, BACC1, CIB1, PCID2, SERINC1, CCT7, UBE2G2, PEMT, NGRN, NUDT22, ZMYND19, TSHZ3, TMEM88, NTHL1, MAT2A, CFLAR, DIP2C, MME, LAX1, WDR73, TTC5, NCALD, CD81, RALBP1, LPAR2, ECHDC2, IFT46, TMX4, MMS19, ARL14EP, DSE, ATP6V1F, NFE2L2, GMEB1, PCBD1, KNTC1, ZNF30, PUS1, VCF1, MAML3, ZNF559, ANKRD46, TSR2, EARS2, RTN4, FOXRED1, AKAP7, CA4, ANKRD10, SMAP2, BZW2, TRAF3IP3, AGK, TNFRSF25, MRPL43, TRMT112, APEX2, PDHA1, DAPK1, WAC, MAP3K8, STMN1, ADCY4, TEX264, SLC22A15, IL2RB, ZFP36L1, GAB2, RPUSD3, ZNF615, PAAF1, NAXE, NUBP1, NDUFB7, IDH2, IRF2BPL, XPNPEP3, LTBP3, RYBP, NCOA4, PTCD2, SMN1, PDE12, ARG1, MRPS9, SARAF, UBE2I, CCDC191, S100A12, LGALS2, PHB1, FAS, CEP192, MCUR1, TAP2, MYADM, PTGER4, OPRL1, IRS2, EBAG9, NAT10, IL1B, MIMS2, HPCAL4, MACROH2A2, TIAL1, NPTN, C5AR1, PDIK1L, TCTN3, FAM174C, LSM2, CYB5A, NT5C2, OXER1, ENTR1, H2AJ, ETFB, MAD1L1, APRT, CHCHD10, C1RL, HAPLN3, HEY1, FNTA, PAFAH1B3, FOS, RBM4B, ADAM17, HLX, CD163, DUS3L, DAZAP1, CRELD1, HIBADH, ATG16L1, HENMT1, ZFP3, ITGA2B, ALPL, COMMD4, IKBKE, MBTPS1, SELENOS, ACAT1, PCBD2, MPV17, ST6GAL1, NSUN7, LUC7L, ZNF500, POLR1H, ZNF211, DBN1, CLPP, KRT3, TP53INP2, MRPL27, NAXD, TIPARP, ZNF133, NOL11, TMEM140, RP9, GASK1B, SEMA3E, SAP30, TMEM50B, RIN2, SLC22A4, NDEL1, ZNF416, VMA21, HMG20A, EXOSC5, PMPCA, BCL6, LPXN, RIPOR2, ZNF260, EDF1, EPM2AIP1, TLK1, ORM1, IDH3A, PREPL, HABP4, ELP5, INTS14, PAQR8, PURA, ANXA2R, TMEM119, NUP62, DAD1, H2AC6, SDCBP, VWF, NIBAN1, TCF4, MED24, STAMBPL1, FBLN5, SRP14, RAB32, ERMARD, FOXN3, MRPS27, PNPO, MPP1, ZEB2, BANF1, MUTYH, ZSCAN18, AHCTF1, ZNF134, SOX4, TFB1M, TTC9C, NFIX, MRPS33, PPP1R15A, PDCD2L, GADD45A, EOLA1, DDX55, TLR4, COQ5, CRELD2, LCMT1, SRGN, RPL13A, UQCC1, ACSL5, CACNA1B, MRPL41, NME1, ARPC5L, FANCG, NFIL3, TRAP1, CNOT11, AARSD1, CTDSPL, MICOS13, DUS4L, SUGP2, RTL8A, EOMES, ZNF593, SAE1, ALDH2, EPHA1, USP10, DFFB, CLIC4, TBC1D4, TPM2, TRAPPC4, TECR, TFDP1, IL1R2, RPL32, MRPS12, CDK6, EMC4, APBA3, DIPK2A, SAT1, PFKP, C3AR1, ANPEP, POMGNT1, GNPDA1, DNAJC8, PSMD8, MANEA, COPS7B, LSM7, NOA1, ZBTB14, EXOSC2, PLCH2, TMEM230, HNRNPAB, ARV1, PNPLA7, FGL2, PRMT6, MANSC1, HINT2, ENTPD6, PDGFC, PANX2, BCL2L12, SIPA1L2, GPR68, MEAF6, MVB12A, TIMM22, NIF3L1, ARHGAP17, PEX11B, ADRA1D, TIMCC, ARL2BP, LEPROT, TMEM101, MIEF1, EEF1AKMT1, MRPL34, FBXO3, SPOUT1, IARS1, UBALD2, PCBP2, DOCK10, DNAJC27, MBOAT2, TEX10, PPIL1, NDUFA3, QDPR, PSME4, CLEC4D, CEP44, EP400, TIPE1, LHFPL2, LBHD1, MEFV, PRADC1, ADA, METTL22, WDR53, TXNL4A, DAAM2, AGPAT5, SLC8A3, UBXN1, STK17B, SLC6A8, TMEM147, NSMCE1, GTF2H3, MIS12, CLIC5, YBX3, GPR18, MLEC, LIN54, PCSK7, SPDL1, ADGRG3, TP53RK, PPM1A, CLYBL, PIP4P2, BIN1, RYK, LETMD1, ZMYND15, JMJD1C, RASGRP3, IFIT2, TNFRSF10A, SNRPF, NVL, NSUN5, CYFIP2, CDK4, COG1, RSPH3, FBXO33, CXCL1, MPDU1, TUBA4A, SIAH2, ABCF2, RPGR, ERP29, ORC5, U2AF1L4, ENOSF1, NDUFS8, CEACAM6, HIF1A, NPHP3, DNAJB6, MAP1LC3B, PLAAT4, CD320, FARSA, ZNF7, VPREB3, EIF3I, CSGALNACT2, DOLPP1, SNX1, PCNX1, RAB11FIP1, NUP42, LRP3, DYRK4, ITGB7, RHOT1, METTL14, RAB5A, KLHL22, ZRANB1, H4C3, BEX4, SMAGP, ECI2, OSM, SNX4, TIGIT, MLYCD, ZDHHC23, NELFCD, VMA22, RIMS3, ACAP2, SEL1L3, PLEK2, DCTN5, CBY1, ZNF529, MIER1, PIGU, SLC26A8, EMC6, FBXL15, MZF1, CD19, AARS2, PLAC8, HEMK2, BPHL, PPRC1, COQ8B, KCTD5, ZDHHC8, EGR1, FTSJ1, LIPT1, PTPRO, HMCES, ICAM2, BYSL, MCEE, LEP, ELAVL1, PEX5, MAPKAPK2, RAI1, NME3, TMCC3, GPER1, SGK1, CISH, CA2, ETV6, EPOR, NUDC, IER2, VKORC1, GLOD4, F13A1, PTPRF, TNFAIP2, SLC49A4, TINF2, PSMB5, RGS2, ATG101, DNAJC30, PPP1CA, SEC24B, NEK8, GLRX5, GLDN, LYRM2, EMG1, F5, COX8A, BCS1L, POC1B, CDK12, SIVA1, MKNK1, PIH1D1, PCED1B, EPN1, CD1C, ZFP82, NAP1L4, POMT1, CDK2, TMEM203, H2BC21, CCDC32, SOD1, ZNF514, ALOX5AP, STK40, LILRB2, WDR5, ARK2C, MRRF, EIPR1, ALKBH3, CCDC136, CDC42EP3, BNIP2, DBP, CHSY1, USP32, CD72, PTGS2, MCCC1, C12orf43, OGFRL1, CMTR2, CXCL5, ANKRD16, PAXX, CTSG, ACTL6A, TENT5C, TUSC2, COL17A1, CBS, PTAFR, CAMKMT, MRTO4, CXCR3, ECH1, MED29, ASPRV1, LSS, B4GALT7, NUP37, CREG1, MPO, WDR26, CYB5R4, IQCB1, RLF, RGMA, POLRMT, SLC25A4, TMEM223, KLHL36, PLAUR, BNIP3L, PMVK, CYRIA, DBNDD1, SMARCD1, SCRN1, IER3, PELI1, CLEC4A, DUSP19, BBS4, FBXO21, PPIE, KDM1A, NT5C3A, STX11, TM2D2, CYC1, SSBP4, TNIP1, ZNF562, ASGR2, PCGF5, MRPL45, MEGF9, DUSP1, TXK, DNM3, CD7, MCTP1, CNPY4, NECAP2, SLC7A6, CNTRL, APEX1, COPZ1, SNAP23, CXCL16, ANXA3, DCPS, TNFRSF4, RCN3, ADM, MRPL22, MTLN, TREM1, RXYLT1, UROS, JUNB, LAGE3, IL13RA1, TTC17, LONP1, MRPL23, ZMAT3, KIAA0232, B4GALT5, FCAR, BCL7C, CMSS1, TTC27, RNF220
Column: BRB3-9-e01319-s001.xlsx-DEgene-result-Symbol
Caption: Click here for additional data file

Paper: PMC6625467
